Paper: PMC4463600
Gene lists read by software from the paper's tables and supplementary files (Rummagene). Names were converted to human gene symbols, whatever the organism studied; row order is not kept.

Column: ijms-16-09484.pdf-3-Gene_1
Genes (5): IL10, IL6, TLR2, TLR4, IGF1
